Gene lists read by software from the paper's tables and supplementary files (Rummagene). Names were converted to human gene symbols, whatever the organism studied; row order is not kept.

Genes (5): HMGA2 SLC67A1 SMAD7 TOM1 RUNX3
Column: jcb-11-14.nxml--Gene_target
Caption: pulmonary disease (COPD), cystic fibrosis (CF), idiopathic pulmonary fibrosis (IPF), and lung cancer (25) (**Tab. I**)  Relationship between miRNA types and their target genes in different lung diseasesRUNX3UpDownSMAD7TOM1HMGA2SLC22A18

Paper: PMC8939267
